Source: Rummagene, which extracts columns of genes from supplementary tables. Genes are given as human symbols even where the study used another organism, and not in the table's order.

Genes (19): CCL5, CD86, CHIA, EDN1, HLA-G, IL18, IL4R, IRAK3, NOD1, PCDH1, PLAUR, PRNP, ROBO1, RORA, SCGB1A1, SERPINE1, STAT6, TLE4, TNF
Column: 1465-9921-12-86.nxml--Human_gene_symbol
Caption: which genes showed a consistent expression pattern across human and murine data sets. Table **4**  Genes with at least one significant probe per gene in the human data and at least in one mouse data set (adjusted p-value <0.05)NOD1EDN1ROBO1IL4RRORAPLAURCCL5IRAK3IL18STAT6CHIAHLA-GCD86PRNPPCDH1SERPINE1TNFTLE4SCGB1A1

Paper: PMC3141421
